Paper: PMC10147827 (part 2 of 2)
Source: Rummagene, which extracts columns of genes from supplementary tables. Genes are given as human symbols even where the study used another organism, and not in the table's order.

Column: mmc4.csv--Unnamed_1
Caption: upregulated (logFC >1) during aGLCs differentiation compared with pGLCs differentiation (see experimental procedures and **Table S3**)  Table S3. Granulosa-associated genes which present higher upregulation during aESC vs pESC differentiation
Genes (385): EPN3, SLC6A4, SLC7A4, APOL6, ITGA2, MXRA5, TTR, AGT, LPCAT2, CD93, COXFA4L3, SLC40A1, FANK1, ASGR2, HPSE2, SP6, GASK1B, IFI27, NKAIN4, HPX, MEST, PCDHB13, FN1, P2RY6, S100A14, SYT7, SCUBE1, CCBE1, NNMT, SLC16A6, TSPAN1, GPR78, ISL1, ANGPT2, PCDHGA5, CTSE, MUC16, LRRC32, ITGA5, ALOX5, PRLR, SCD5, ZNF662, PTGS2, RNASE1, RHOBTB3, FRMD4B, ACSL5, LIPC, HOXB7, ITIH2, PLSCR5, SERPINB7, CTHRC1, AHSG, TINCR, DOK4, TGM1, FGB, ERP27, NKX2-6, ISLR, TGFBI, SLC16A3, CGA, MAN2B2, ALB, TCIM, AFP, LGALS2, PSAPL1, UBASH3B, RASGRF1, F2RL1, GBP4, RBP4, TACC1, CD274, HMX1, EGFLAM, SYNC, EVA1A, PRDM6, PXDC1, SPSB1, TCF21, C4A, CLDN18, SYNE3, BCL3, HIC1, PRTG, APOA4, HOXA11, ANKRD1, FLRT2, ACKR2, ERVV-1, PLA2G4F, MUC15, RNF43, PLG, TCP11L2, IDUA, C1QTNF6, TMEM132E, DIRAS2, VSIR, SLC7A7, HMGCS2, EFHD1, FGA, WNT6, ART4, MEIS1, KRT14, SLCO2A1, RAX, IL11, FOXG1, HIP1R, BIRC7, HSPB7, ARSI, ALPG, GDPD3, MTTP, CEACAM19, MGLL, INHA, HAVCR1, NGF, COL16A1, CFLAR, SERPIND1, SYNPR, GUCY1A1, ALDH3B2, DLX6, LHX2, COL6A6, HAND1, LMO2, COLEC10, ZFP36, TNFSF8, AGBL1, SPOCD1, MGAT3, PSG7, BNIPL, KLF6, TRADD, BLACAT1, HTRA3, F2, JCAD, TACSTD2, MAP3K8, HAND2, FSTL3, PTH1R, MAB21L2, CLCF1, FGG, FMOD, BMP1, SMYD1, NOTUM, AMER2, PGM5, PLAGL1, ALDH1A2, AMN, ZAP70, BST2, HOXC8, KCNN4, ABCA1, ELF3, PLEKHN1, FTCD, VTN, YPEL2, PDE11A, VWF, PSD4, LRRC3B, HOXB1, KRT7, PRDM16, TRIM38, GPC3, PI15, GGT5, NTF3, KISS1, SAMD14, SIX6, MASP1, ATP6V1C2, CDH17, NKX2-5, CRABP2, CSRNP1, VAX1, CSF3R, HOXB5, C2orf72, GPRC5C, RAB27B, NFAM1, PSG5, MT-ND2, ITGB3, CPN2, WHRN, GPR85, LGR5, C1orf105, CREB3L1, FHIP2B, SAT1, ITPRID2, PSG8, SP8, DLK1, DLL1, MMP9, HSD3B1, SELENOP, DUSP4, IL36RN, THBD, TNFRSF9, IER5L, TINAGL1, PSG2, ADGRG1, ATP6V0D2, TMEM204, TBX4, DNAH10, KRT16, APOC3, SOX6, JUNB, IGF2, TGM2, PAX2, TBX1, GSN, DMRTA2, DUSP1, HOXB2, PROM2, SPNS2, MAP3K7CL, FMO1, BMPER, CRH, MXRA8, SORCS2, FOXF1, SLC39A5, RBP2, MT-ND4, EHF, FABP1, KRT17, AREG, EPHB3, SQOR, GALNT6, CNTNAP1, CAMK2A, HSD17B2, KIF26B, IGF1, RSPO2, GREB1L, ZBTB16, CEBPD, TNNI1, GDF6, SLIT3, HNF1A, FAM107A, SLC30A4, KANK4, GIPR, GATA5, BMP6, PLPP4, MAF, PDX1, ADGRD1, AIPL1, SMTNL2, PDZD7, STRC, TMC4, RAI1, SEMA5A, SOAT2, NTN4, CRELD1, MGP, DEPP1, ANGPTL4, CD70, GPRC5A, DUOXA2, MMP28, CTSB, CRISPLD2, NLRP1, GCM1, OSR1, ZNF804A, DMRT3, RIN2, MMP1, SIX3, ALOX5AP, PAMR1, UPK2, ERVV-2, C4B, OXGR1, LRP1B, TRIM55, DUOX2, STOM, LMO1, CEBPA, APOA1, CRHBP, A1CF, CCN4, RELN, ICAM1, IGFBP3, NPNT, AMHR2, GPR157, MEP1A, ADRA1B, HYI, SMAD6, TMPRSS13, TFAP2A, MVP, UGT2B11, TSPEAR, EFEMP1, GABRP, LRRN4, LTBR, SOX9, GATA2, LTBP2, HES5, TBX3, PCDHB15, HOXA13, REN, DCDC2, SOWAHA, WNT7B, SPINK1, GSTA1, APOB, ZNF703, SH3TC1, CASQ2, PSG3, ADAMTS9, TF, FOSB, VTCN1, ITGB6, RBBP8NL, ADAM28, CERCAM

Column: mmc3.xlsx-fetal_granulosa_markers-Unnamed_0
Caption: other somatic lineages. This comparison yielded 240 genes that we coin "fetal granulosa markers" (**Table S2**)  Table S2. In vivo fetal granulosa markers
Genes (229): NXPH4, LPIN2, PEG3, HOPX, UNC5B, EPN3, ISYNA1, PPP1R1A, KRT18, PGK1, HLA-B, DPEP1, MIMS2, MET, SYNE2, RPRM, RSRP1, ENO1, LHX9, COMT, MBNL3, BNIP3, BEX2, EMP2, CAV1, KCTD12, CTNNAL1, OBSL1, TLE5, TUBB4A, SERPINB9, SLC16A1, NICOL1, WT1, TPM3, ATP5PF, VAT1, MID1IP1, ABRACL, CYSTM1, WNT2B, SCAP, AP1S2, TCEAL2, MAP3K1, PNCK, TVP23A, SCPEP1, REEP6, YPEL2, SMIM1, KCNIP4, CRYM, ECE1, TSPAN5, IRX3, PNPLA2, PLAAT3, CLCN5, SDK2, MAG, PLA2G12A, B2M, ELK1, TMEM14B, DDX24, MT3, CFI, GREB1, GADD45G, TM7SF2, TPI1, RNASE1, TXNDC17, IFI27L2, ENDOD1, PDRG1, ARL4D, FDXR, FREM2, PEBP1, MT2A, CCDC73, ANKH, GATA4, SCD5, PDK1, CD74, COPE, CKB, MT1X, CSTB, FEZ1, SDC4, DDIT4, HLA-A, ZNF431, CTXN1, ITPR2, CD9, EGLN1, ECI2, TMEM97, PNKD, KITLG, FOXL2, MT1E, SAT1, PROCR, NR1H4, IVNS1ABP, IFI16, NHSL3, DSEL, TMEM41A, GJA1, IFI27, TOX3, NSG1, PRDX2, PRR15, ETNK2, GIPC2, TSPAN13, KRT8, MBOAT7, DUSP2, GATM, NEFH, PRXL2A, IFI27L1, NR5A1, PBXIP1, AMHR2, MAF, SEC14L1, LMBR1, ALDOA, LY6E, TCHP, SLC25A38, EMX2, PCP4, CTSV, CCDC170, NPNT, BCAT2, DMKN, FBXO21, LDHA, MED25, BTG2, CHCHD10, RBBP7, CDH3, SCARB2, MSI2, SOX4, PRKAR1A, C1orf53, ANXA4, SPRR2F, COX5B, DPP10, HPCAL1, RELN, ATP1A1, AKR1C1, TGIF1, AKR1B1, VAT1L, TUBB2A, SUSD3, MSH6, TCEA3, FAM162A, INHA, DIRAS3, GPI, HLTF, TMEM50A, PLP2, DUSP15, RBP1, NDUFS5, MARCKSL1, DHRS4, ZNF703, SNRPN, LGALS3, DHCR24, SLC35F2, DRC9, GSE1, MAP1LC3A, PKM, IFI6, SAT2, PTPRF, LEF1, ELAPOR1, SPINT2, HLA-C, TSTD1, CMIP, BEX3, MIF, CAV2, LAPTM4B, CNTNAP4, MGARP, NPY, PHGDH, WNT6, BEX1, PRKAR2B, NDFIP1, CADM1, STAR, ITGA6, COXFA4L3, DPYSL3, COL11A1, TPD52L1, SERINC5, WIPF3, REXO2, CDK2AP2, EPHX1

Column: mmc3.xlsx-fetal_granulosa_markers-gene_symbol
Caption: other somatic lineages. This comparison yielded 240 genes that we coin "fetal granulosa markers" (**Table S2**)  Table S2. In vivo fetal granulosa markers
Genes (235): MT-ND5, CLCN5, KCTD12, TPM3, RSRP1, DMKN, LHX9, ARL4D, ABRACL, MT-ATP8, DPP10, CSTB, MT-ND2, NDFIP1, SLC25A38, PNPLA2, IFI6, CCDC170, NPNT, SEC14L1, SDK2, CMIP, PDRG1, MT-ND4, SCARB2, DDIT4, PRDX2, CHCHD10, BEX2, SMIM1, B2M, MBNL3, REXO2, CD9, MAF, ANKH, CDK2AP2, TPI1, PNCK, VAT1L, PLAAT3, LY6E, MID1IP1, ISYNA1, FREM2, PRKAR1A, ELAPOR1, ECE1, CKB, EPN3, SDC4, AKR1B1, TMEM97, PDK1, CTXN1, SERPINB9, UNC5B, PLP2, SLC16A1, TSPAN5, DUSP2, SCPEP1, CAV2, GJA1, EGLN1, SLC35F2, COPE, C1orf53, PLA2G12A, DPYSL3, LMBR1, MAP1LC3A, CD74, FAM162A, MBOAT7, DIRAS3, ATP5PF, PCP4, DHRS4, PRKAR2B, STAR, DDX24, AP1S2, EMX2, TOX3, CRYM, FDXR, SOX4, COL11A1, KRT18, FEZ1, DHCR24, TMEM14B, LAPTM4B, WNT2B, CDH3, SAT2, CADM1, KCNIP4, TCHP, DRC9, PEBP1, FOXL2, TVP23A, MSH6, ENO1, GATM, PROCR, TM7SF2, VAT1, PRXL2A, BEX1, LEF1, ITGA6, TMEM50A, MT-ND1, RBBP7, WNT6, NR1H4, NEFH, CYSTM1, NPY, SNRPN, TUBB4A, ITPR2, HPCAL1, MT2A, WT1, IFI27, COX5B, REEP6, HLTF, PKM, ELK1, SCAP, INHA, IFI27L1, OBSL1, HLA-B, SPINT2, DUSP15, ATP1A1, LPIN2, TCEAL2, BEX3, CCDC73, MAP3K1, SCD5, CTSV, MARCKSL1, TSTD1, IFI16, PRR15, GADD45G, FBXO21, SERINC5, NHSL3, LDHA, HLA-C, KRT8, PTPRF, RPRM, NR5A1, MSI2, MED25, WIPF3, PGK1, KITLG, EPHX1, SPRR2F, ZNF703, LGALS3, TPD52L1, ENDOD1, PHGDH, BCAT2, GSE1, GPI, IFI27L2, DSEL, RNASE1, TUBB2A, NSG1, PPP1R1A, ALDOA, ETNK2, CNTNAP4, HLA-A, PBXIP1, IVNS1ABP, BNIP3, TSPAN13, CAV1, RBP1, MT-ND3, AKR1C1, PNKD, IRX3, MAG, ECI2, SYNE2, MT1X, MIF, EMP2, GREB1, RELN, HOPX, CFI, BTG2, TMEM41A, MGARP, TCEA3, TGIF1, GATA4, ANXA4, CTNNAL1, NDUFS5, TXNDC17, NICOL1, ZNF431, MT1E, MIMS2, GIPC2, COXFA4L3, NXPH4, SAT1, COMT, MET, AMHR2, MT3, DPEP1, SUSD3, TLE5, PEG3, YPEL2

Column: mmc3.xlsx-different_gran_markers-Unnamed_6
Caption: other somatic lineages. This comparison yielded 240 genes that we coin "fetal granulosa markers" (**Table S2**)  Table S2. In vivo fetal granulosa markers
Genes (424): IFNAR1, DAPK1, WFDC2, LRRTM1, MYL9, RCN1, HSBP1L1, NSG1, LIMS1, SLC29A1, CALR, SPARCL1, SLC1A3, GUCY1A2, GATM, DIPK2A, TPM1, TIMP2, SLC16A3, RDH10, LHX2, PLOD2, SDC2, CTSL, G0S2, ALDH1A2, EPCAM, IGFBP7, CAV1, MSI2, GNS, IGF2BP2, PCDH17, MT1E, PLOD1, PAG1, VAT1, PCMTD1, ARHGAP29, HLA-E, LDHA, ECE1, COL11A1, ZNF66, KDR, MYO1B, TYRO3, MT1F, COL4A2, ASAH1, ACSM3, FHL1, NRXN3, CYFIP1, MAGT1, ROBO1, AGRN, UNC5B, SLC16A1, STRA6, BMP1, LRRN3, CYSTM1, ATP2B4, GLG1, COL6A2, REEP6, IFITM1, KCNK1, ATRNL1, GYPC, SCPEP1, IFI16, CPQ, CRABP2, SERPINE2, TMEM141, LAMA4, SORL1, HEY1, REXO1, DCPH1, AP1S2, FHL2, PGK1, GINM1, BST2, NPY, HLA-DRA, PPP1R1B, FGD4, IRX3, CCDC50, APOC1, BMPR2, CD55, CDH7, FABP5, CNN3, PSEN2, YBX3, MXRA8, ABCA1, TNFRSF1B, HES4, MRPS5, TM9SF3, EBPL, KCNE3, MATN2, ITGA2, SARAF, FBXO21, PABIR2, DACT1, GAS6, MT2A, NIBAN1, ENC1, LIN7A, KIRREL1, EIF4B, VAT1L, COL1A2, NRP2, FAM13C, PPA1, RBBP7, NTRK2, DPP7, KLHDC8B, IGFBP3, SUN1, ZFYVE21, TNFRSF1A, COL1A1, PROCR, TLCD4, SDC4, GAA, CANX, PRSS35, COL4A3, PPFIBP1, OAF, HLA-A, NID1, OPTN, MAPK13, COPE, FARP1, LAMC1, TCEAL2, APP, COL6A1, AKAP12, MDK, PLAAT3, BSG, OSGIN2, MSMO1, ARL4D, SLC52A3, NCKAP1, RHOC, STT3B, USO1, ANXA5, AHNAK, PRXL2A, YAP1, BNIP3, GSTA1, CLSTN1, TWSG1, LYPD1, FGF13, IFI6, IFI27, ZNF503, PLCB1, PLS3, CTSV, CALCRL, ZNF431, TAC1, ZBTB20, CD46, ENDOD1, IGF1R, MCC, LURAP1L, TMEM47, LGALS3, NRP1, AKR1C1, PEG10, GASK1B, NRK, OSR1, LY6H, PEG3, CPE, COL18A1, PLAAT4, ACOXL, ID3, TSPAN13, IQGAP1, GBP4, NXPH4, PDIA3, ITGA6, RELN, HMGN3, COL14A1, PGRMC1, CD82, SERPINB9, ITGB1, WNT6, TMEM185A, CFAP91, VSTM4, ADGRL2, PTPRF, ACTA2, LAMA1, IFITM3, TXNIP, FBLN2, MAP3K1, CAMK2N1, USP46, EML5, SEPTIN6, LMBR1, HEYL, FOXL2, EFNB1, DCN, S100A10, GALNT18, NR2F2, RAB38, GUCY1B1, SEC14L1, SLC1A5, LMNA, P3H2, ALDH1A1, PDZD2, WIPF3, LAMB1, SULF2, COL4A1, C1orf21, SUCO, ITGAV, CGNL1, GADD45G, HSP90B1, SCARB2, RARRES2, ADI1, ASTN2, AKT3, HES1, PARM1, PAWR, ANO6, MAGED2, DAG1, CPXM1, TMEM176A, GALNT10, FGFR1OP2, FRY, ANXA6, DLC1, CABLES1, IGFBP5, ISYNA1, STK31, ZNF275, PLEKHH2, EOGT, TSC22D3, USP53, PXDN, CADM1, IVNS1ABP, CDCA7L, PKM, COL3A1, PCSK1N, IRX5, ARHGAP42, ITM2B, ISLR, TAGLN, TPP1, ATP1A1, CAB39L, PLXNB2, DPEP1, CDS2, ZFP36L2, RAI14, H2AC6, SPARC, EPHX1, EMILIN3, PRNP, TIMP1, LGR4, PNCK, PEAR1, DPYSL3, TACC1, GSTA4, APLP2, IGF2, FRMD8, MFAP2, EPSTI1, FBN1, RAB34, RPRM, CCBE1, MIB1, UTRN, GNG2, MFAP4, CD74, SLC27A6, COL4A4, RAD21, TSPAN5, HLA-DRB1, MRC2, PLXDC2, SLC5A3, PRSS23, NFE2L1, HBA2, PLAC1, HEY2, CD164, CPZ, HMOX1, IGFBP2, IGFBP4, ITFG1, RCN2, PCP4, EMX2, KANK1, RIMS4, TNXB, PPP1R14A, DSG2, FKBP9, CALM1, ENO1, ALOX5, GPI, SCARB1, EMP3, KLF2, SUSD3, SPTBN1, MRPS6, FNDC3B, PDGFRB, VLDLR, SFRP1, CTSC, MMP2, TMEM59, APOE, CCDC184, HSD17B1, PGM1, SULF1, GJA1, PSAP, CACNA2D1, HEXB, ABLIM1, CHSY1, MAOB, NPNT, EPS8, FAM162A, DES, NEDD4L, HTRA1, ITGA1, HS3ST1, ARL4A, ADGRG1, NOTCH3, SUSD4, PDGFC, OAZ2, LIMS2, TOX3, EFNA1, CTSB, LRRFIP2, PLD3, SUSD6, RASL11B, LMO4, TAPBP, NECAB1, LRP11, PLK2, MACF1, PDLIM3, IL32, COXFA4L3, SLC16A10

Column: mmc3.xlsx-different_gran_markers-Unnamed_7
Caption: other somatic lineages. This comparison yielded 240 genes that we coin "fetal granulosa markers" (**Table S2**)  Table S2. In vivo fetal granulosa markers
Genes (426): APOE, ANXA6, LMBR1, CTSL, LMO4, NSG1, ITM2B, HLA-DRB1, FAM162A, CACNA2D1, PDLIM3, MACF1, RAB38, PEG3, PSEN2, TM9SF3, NOTCH3, MAP3K1, IGF2BP2, CNN3, COL4A3, COL4A1, ISYNA1, CAMK2N1, SPTBN1, AP1S2, ENO1, RCN2, GAA, HEXB, GNS, GPI, IL32, KCNK1, ITGA1, STT3B, ARHGAP29, COL14A1, RPRM, TOX3, MFAP4, PCP4, APLP2, SLC16A3, PEAR1, COL3A1, SCARB1, REXO1, ENC1, NRK, DPEP1, IFI16, PLAAT4, RELN, HES1, ECE1, RBBP7, LIMS1, MAGT1, ATP1A1, COL1A1, LRRN3, ZNF431, TMEM185A, RARRES2, BMP1, BMPR2, PRSS23, GAS6, SLC29A1, CAB39L, TIMP2, KDR, PDIA3, FKBP9, CADM1, PGK1, ITGAV, ACSM3, FRMD8, HEY2, FAM13C, MT1E, S100A10, LIN7A, FGD4, CD74, EBPL, RDH10, MMP2, EPS8, MRC2, FHL1, GNG2, GALNT10, PCSK1N, DAG1, ADI1, MYL9, LMNA, GALNT18, TYRO3, AHNAK, ZFYVE21, PEG10, PLOD1, TPP1, NXPH4, ALOX5, DIPK2A, SFRP1, NRXN3, LRRFIP2, MRPS5, ANO6, PPFIBP1, NRP1, DAPK1, FGFR1OP2, CD55, APOC1, SERPINB9, ITGA6, IFNAR1, FABP5, GASK1B, KLHDC8B, NID1, WIPF3, IFI6, ZBTB20, SUSD6, PROCR, MT2A, NECAB1, KCNE3, GJA1, CD82, PLCB1, HLA-A, RHOC, DCPH1, PKM, SUSD4, MIB1, EPHX1, EIF4B, SEPTIN6, GATM, ASAH1, CFAP91, EPSTI1, COL4A2, SPARC, MXRA8, LAMB1, COL6A1, TWSG1, PLD3, CTSV, OAF, ACOXL, GSTA1, NTRK2, ARHGAP42, MT1F, PGRMC1, SEC14L1, IGFBP5, TAPBP, LAMA1, EMP3, BSG, SDC2, PLXDC2, SUCO, CD46, UTRN, SULF2, FRY, ID3, TSPAN13, DPYSL3, ISLR, CALCRL, HEYL, HMGN3, MAGED2, PDGFC, RAB34, TNFRSF1B, CPZ, CCDC184, NPY, TAC1, COL18A1, G0S2, EMX2, FARP1, OSR1, SUSD3, WFDC2, IFITM3, CGNL1, IGF2, NR2F2, FGF13, ASTN2, FHL2, RASL11B, HSD17B1, ITFG1, GLG1, AGRN, C1orf21, NCKAP1, ATRNL1, CYFIP1, CYSTM1, EMILIN3, NBL1, PNCK, DSG2, LRRTM1, LURAP1L, SULF1, CABLES1, LY6H, MATN2, SLC16A10, TMEM176A, REEP6, LDHA, YAP1, AKT3, BNIP3, CDH7, TPM1, GSTA4, EFNA1, GBP4, MT-ND6, LHX2, GUCY1B1, PLK2, HLA-DRA, MAPK13, STK31, CAV1, SARAF, CTSC, PPP1R14A, RCN1, ZNF275, LGR4, PCMTD1, PLAAT3, AKAP12, ATP2B4, SUN1, NFE2L1, PLEKHH2, COPE, PPA1, IGFBP3, EML5, CDS2, RAD21, CPE, FNDC3B, IVNS1ABP, DES, COL4A4, LAMA4, NRP2, SCARB2, CALM1, TNFRSF1A, FBLN2, FBXO21, LIMS2, PCDH17, PDZD2, PAWR, MSI2, CDCA7L, MRPS6, CPXM1, SDC4, USP46, OSGIN2, OAZ2, MFAP2, PGM1, SPARCL1, CANX, HSBP1L1, COXFA4L3, TACC1, LYPD1, TLCD4, MYO1B, KIRREL1, FBN1, PARM1, CALR, TXNIP, VAT1L, ABLIM1, NPNT, ITGA2, ALDH1A1, PRNP, SLC5A3, STRA6, IRX3, SLC16A1, WNT6, TCEAL2, SLC1A5, CD164, CCDC50, DPP7, PXDN, PDGFRB, VSTM4, ENDOD1, EFNB1, IQGAP1, NEDD4L, RIMS4, TSC22D3, PLAC1, ARL4D, YBX3, PLXNB2, PRSS35, HS3ST1, MSMO1, ZNF503, EOGT, ZNF66, CHSY1, TMEM141, UNC5B, TMEM59, SCPEP1, LAMC1, OPTN, HTRA1, MDK, PAG1, SLC52A3, SERPINE2, ALDH1A2, SLC1A3, COL6A2, USP53, ZFP36L2, HES4, HEY1, ITGB1, AKR1C1, GADD45G, SLC27A6, TNXB, PTPRF, MCC, PABIR2, TAGLN, IFI27, CTSB, PLS3, ABCA1, TSPAN5, IRX5, CPQ, FOXL2, LRP11, KANK1, COL1A2, PRXL2A, HSP90B1, TIMP1, CCBE1, SORL1, COL11A1, CLSTN1, ANXA5, ADGRG1, NIBAN1, GINM1, PSAP, ADGRL2, HBA2, IFITM1, DLC1, ACTA2, GUCY1A2, USO1, GYPC, ARL4A, VLDLR, IGFBP7, HMOX1, PLOD2, TMEM47, BST2, H2AC6, P3H2, VAT1, LGALS3, HLA-E, PPP1R1B, DACT1, APP, DCN, RAI14, EPCAM, IGF1R, IGFBP2, MAOB, KLF2, CRABP2, ROBO1, IGFBP4

Column: mmc5.csv--Unnamed_1
Caption: with pGLCs differentiation and are also upregulated (logFC >1) in aGLCs compared with aGLCsIGF2_KO (**Table S4**)  Table S4. Granulosa associated genes which are upregulated in aESC vs pESC and IGF2-KO differentiation
Genes (322): DCDC2, TRIM38, DLX6, RELN, PLA2G4F, SERPIND1, RBP2, AMER2, ADAMTS9, IFI27, AGBL1, EPHB3, PGM5, CEBPA, EFHD1, CEBPD, MXRA5, HMGCS2, GREB1L, S100A14, KRT7, ALOX5AP, SIX3, ADGRD1, APOB, PAMR1, PLAGL1, SYNPR, TGM1, CASQ2, SAT1, RAX, REN, BNIPL, A1CF, KCNN4, SPOCD1, SELENOP, HAND1, SLC40A1, VTCN1, SPNS2, BIRC7, OSR1, BLACAT1, STRC, FMOD, EGFLAM, BMPER, KRT17, DUOX2, FGA, ACSL5, PROM2, SCUBE1, AMN, SP6, SORCS2, HSD17B2, ASGR2, LMO1, UPK2, AIPL1, GPRC5A, TINCR, DIRAS2, ALB, GBP4, IGF1, CAMK2A, MMP9, SPINK1, JCAD, PXDC1, HIC1, MMP28, SLC6A4, TBX3, AREG, SH3TC1, CNTNAP1, LHX2, PSD4, HSD3B1, GDF6, FANK1, MAB21L2, TACSTD2, CCBE1, PSG3, COLEC10, TCIM, BST2, ARSI, P2RY6, CERCAM, PTH1R, DEPP1, TGFBI, TFAP2A, PLPP4, VAX1, SPSB1, MAP3K7CL, CGA, GSN, ITIH2, HOXB5, EHF, MAF, RAB27B, ANKRD1, ITGB3, TNFSF8, HOXA11, ZNF804A, ERVV-2, CD93, IER5L, FGB, GATA2, GDPD3, TTR, LMO2, SAMD14, TF, SEMA5A, EPN3, SLC39A5, ITGB6, CTSE, MAP3K8, TINAGL1, FGG, PSG5, SLC7A4, MGLL, EFEMP1, SYNE3, IGFBP3, APOL6, ISLR, TNFRSF9, EVA1A, CSF3R, MGP, SMYD1, AGT, PSG7, RBBP8NL, CDH17, GPC3, UGT2B11, LGR5, APOA1, DUOXA2, PLG, DOK4, IL36RN, FOXG1, PLSCR5, PRDM6, ERP27, WNT7B, TRIM55, HAVCR1, ALDH1A2, SLC7A7, ART4, LRRN4, NKX2-6, CTHRC1, MAN2B2, CRABP2, HPSE2, ITGA5, ALDH3B2, SQOR, SCD5, MXRA8, DMRTA2, SIX6, LIPC, PSG8, ZBTB16, MEIS1, ITPRID2, TGM2, FRMD4B, CRISPLD2, VTN, ADAM28, HAND2, NKAIN4, GSTA1, PDE11A, DLL1, TMEM204, MEP1A, C2orf72, PSAPL1, C4B, SLCO2A1, TMEM132E, PDX1, ZAP70, MUC16, HSPB7, ATP6V0D2, CTSB, C4A, PAX2, GPR85, MTTP, RIN2, APOC3, GIPR, ACKR2, SOAT2, CRH, HOXA13, SLC30A4, INHA, GABRP, GALNT6, ZNF703, SMAD6, ERVV-1, FABP1, GPR157, COL6A6, C1QTNF6, DMRT3, CEACAM19, PTGS2, KRT16, HTRA3, ADRA1B, SOX9, SOX6, FN1, TCF21, RHOBTB3, FMO1, TRADD, AFP, SOWAHA, HPX, LGALS2, BMP1, IDUA, NNMT, SP8, CLDN18, MMP1, NTF3, RAI1, COL16A1, PSG2, NPNT, UBASH3B, STOM, GUCY1A1, LRRC32, THBD, TMC4, SYT7, HNF1A, SMTNL2, DNAH10, FTCD, YPEL2, LTBR, ALOX5, ADGRG1, AHSG, VWF, TMPRSS13, KRT14, GASK1B, HOXB2, FLRT2, RBP4, GCM1, WNT6, LRP1B, RNF43, ISL1, JUNB, AMHR2, OXGR1, LPCAT2, LTBP2, MVP, TACC1, CD274, SLC16A6, FOSB, RASGRF1, PRTG, MUC15, DLK1, KANK4, TNNI1, DUSP4, VSIR, IGF2, KIF26B, CPN2, SLIT3, C1orf105, CCN4, ANGPT2, PRLR, COXFA4L3, F2, APOA4, CRELD1, ITGA2, RNASE1, KLF6, HOXB1
